Paper: PMC10029828
Gene lists read by software from the paper's tables and supplementary files (Rummagene). Names were converted to human gene symbols, whatever the organism studied; row order is not kept.

Column: v1.xml-Table_4-Site
Genes (5): C4B CP GK LTA THPO
